Paper: PMC7998727
Source: Rummagene, which extracts columns of genes from supplementary tables. Genes are given as human symbols even where the study used another organism, and not in the table's order.

Column: biology-10-00221.nxml--Gene
Caption: five human proteins with at least three peptide spectrum matches (PSMs) interacting with RNASEH2A (**Table 4**)  List of proteins identified as binding partners of RNASEH2A by mass spectrometry analysis. The two top proteins, RNASEH2B and RNASEH2C, confirm the authenticity of the resultsRNASEH2BRNASEH2CDNAJA1AIFM1CCT8
Genes (5): AIFM1, CCT8, DNAJA1, RNASEH2B, RNASEH2C
